Paper: PMC4053861
Gene lists read by software from the paper's tables and supplementary files (Rummagene). Names were converted to human gene symbols, whatever the organism studied; row order is not kept.

Column: gb-2014-15-1-r7-S1.docx-7-gene
Caption: performed, targeting all three sub-complexes of the canonical Sm ring and Tral. See Table S**1**  Additional file 1Inventory of supplementary information. Table S1: details about the RIP-seq and RIP-qRT-PCR experiments (related to Figure 1d). Table S2: RIP-seq library statistics (related to Figure 1d). Table S3: mappable and unmappable read statistics in random hexamer primed libraries. Table S4: comparison of oligo(dT) and random hexamer primed libraries. Table S5: enrichment ratios of Drosophila Sm-associated RNAs (related to Figure 3a). Table S6: assignment of unique reads to Drosophila snRNA paralogs. Table S7: enrichment ratios of human Sm-associated RNAs (related to Figure 3b). Table S8: list of primers and oligos. Figure S1: per base quality of the RIP-seq data. Figure S2: additional scatterplots and Gaussian mixture modeling plots (related to Figure 2a,b). Figure S3: comparisons among all RIP-seq experiments, excluding ncRNAs (related to Figure 2d). Figure S4: enrichment ratios of the consensus set of Sm-associated RNAs. Figure S5: sequence alignment of D. melanogaster U1, U2, U4 and U5 paralogs. Figure S6: characterization of scaRNA:Prp8. Figure S7: alignments of LU promoters, Sm sites and 3′ ends with other snRNAs. Figure S8: genome browser view, structure, phylogeny and alignment of SHAN scaRNAs. Figure S9: CG4692 mRNA localization along oocyte cortex. Figure S10: enrichment ratios of Drosophila and human replication-dependent histone mRNAs. Figure S11: analysis of the polyadenylation of Sm-associated mRNAs (related to Figure 8b,d). Figure S12: Sm-associated mRNAs are not TMG-capped. Figure S13: additional predicted snRNP-mRNA base pairings (related to Figure 9a)  Click here for file
Genes (32): RPS6 KLHL12 TAF5L ADSL FLYWCH2 WDR1 RTL6 RPL23 FKBP2 LAMA5 GSTP1 SPTBN2 H2AC17 NQO2 TARDBP TBCB PFKM MCAT DNER ATG13 H2AC21 AVPI1 ASNS CDCA7L UQCRC2 FSTL3 CCT5 SH3BP4 CTSL AGRN ERGIC3 EIF3G
